Paper: PMC3800130
Gene lists read by software from the paper's tables and supplementary files (Rummagene). Names were converted to human gene symbols, whatever the organism studied; row order is not kept.

Column: pone.0077769.s002.xlsx-S1_Verhaak_Gene_Cor-Dataset_S1_Probes_for_TCGA_signature_genes_correlated_with_IL13Rα2
Caption: Datasets S1-S7. Dataset S1, Probes for TCGA signature genes correlated with IL13Rα2. Dataset S2, Probes for Philips signature genes correlated with IL13Rα2. Dataset S3, Gene Signature Probes used for TCGA Subtypes. Dataset S4, Gene Signature Probes used for Phillips Subtypes. Dataset S5, Dataset S5: Number of Significant Correlations per Gene in Eight Study Cohorts. Dataset S6, Differential gene expression statistics for IL13Rα2-positive versus ‑negative cell lines. Dataset S7, Genome-wide survival analysis. (XLSX)  Click here for additional data file
Genes (670): BCL7A, PCDH11X, KLRC3, CRBN, CDC42, AMPD3, IRF3, PPP2R5A, GARRE1, CARMIL1, CCR5, SCG3, FCGR2B, GRIK5, PROCR, CDC25A, RBM47, LAMB1, LMO2, KAT7, TAF5, CA10, CBX1, YPEL5, EPB41L3, KEAP1, FXYD1, PHF11, LY96, ASL, LRP10, PEX11B, MARCKSL1, ANXA3, TNFRSF1B, KCNK1, TMEFF1, CA4, VAV3, CTSC, MMP16, JPT1, THBD, LILRB3, OSBPL3, TNFAIP8, S100A11, FHL2, FLRT1, CDH6, MVP, PTPN6, PDE6D, PRPF31, PPM1D, CAST, CILK1, PEX19, C1QL1, CD2AP, TRIM22, PODXL2, SLC12A4, MAST1, DMWD, PFN2, GADD45G, SGK3, MGST3, SHC1, TSNAX, ETNPPL, ANXA7, VIP, S100A4, WIPF1, MEGF8, CRYM, RAB33A, JADE3, YPEL1, FAM110B, HFE, RAC2, CNN2, DCX, JAG1, KYNU, TMEM35A, TCEAL1, ZNF804A, HK3, SERPINI1, MVB12B, CLGN, DRAM1, TMEM147, MCC, CC2D1A, STAB1, MAN1A1, PRKD2, GSTA4, TCIRG1, MLLT11, TMCC1, SNCG, VEZF1, IL15RA, PPP1R1A, MAFB, PIPOX, PIGP, MYT1, HPCA, GRM3, KLHL25, CASP1, PYGL, SLCO1A2, TMED1, PPA1, PLCB4, TLE2, CAMK2B, ATAD5, PEPD, TCEAL2, MSR1, SOX11, GABRB2, CASK, RAB11FIP1, FBXO3, TLR4, SOCS2, DAB2, ITGA4, MORF4L2, MCM10, COL1A1, PURG, ATP5MG, ATAT1, STXBP2, SOX2, TRADD, TMBIM1, HOXD3, RBPJ, EFEMP2, WSCD1, ATRNL1, ACSL1, ZNF304, EPHB4, APBA3, WASF1, ABCD2, MYO10, CEBPB, ITGB8, EHD2, SELENOP, EXTL3, CASP5, MEIS1, GNG4, GJA1, ARPC1B, ANXA2, NKAIN1, IRS2, ZNF184, ALOX5, UGT8, FUT9, RAB32, ENPP4, ARHGAP29, AKT2, DGKI, USP33, MATR3, WWTR1, GRN, BTBD2, LHFPL6, DNM3, FBXO17, BCAN, BATF, PLAAT1, R3HDM4, DPYSL4, MMD, NLGN3, RIN1, KLHL4, LYRM1, VAMP5, C1orf54, MCUB, SLC31A2, FHIT, ARRB1, IL1RAPL1, ZC4H2, ELOVL2, SCN3A, POFUT1, NRXN2, RUFY3, CALM1, SCPEP1, STAT6, MAT2B, MPPED2, MAGEH1, CDH4, MAN2B1, FURIN, SQOR, CXXC4, FHOD1, SEC61A2, RGS6, RUNX2, CDK6, MEOX2, P4HA2, BASP1, CSPG5, PDGFA, CPNE6, KLRK1, UCP2, MAP2, SMO, LOX, SPTBN2, HSPBP1, ABAT, ADAM12, GSK3B, ACSBG1, PRPSAP2, NDUFS3, ADD3, DYNC1I1, ZEB2, ACYP2, TEC, PELI1, DHRS9, SH3GL3, SERPINA1, GLG1, GNAI1, CD14, SHFL, SORCS3, FEZF2, ARAP3, COL1A2, THTPA, PLA2G15, LY75, ADGRG1, PTGER4, SLCO5A1, COPZ2, TMEM161A, COL8A2, YAP1, GRIA2, CHN1, NOD2, SAT1, SHTN1, FZD3, GNG7, SPAST, TRPM2, REEP1, ACSL4, FES, BLM, RND1, RERGL, CDKN1B, NRP1, SCHIP1, ALDH3B1, NPC2, CD4, IGFBP6, CLEC2B, SWAP70, LRRFIP1, UAP1, MYB, ILK, ITGA5, GNA15, ERBB3, GALNT4, SEMA6A, THEMIS2, FZD7, ZNF112, CTSZ, GCNT1, P2RX7, SLC10A3, RGS12, PLA2G5, CLIP2, MARCKS, DAG1, EPHB1, ADAM19, PTPRC, CASQ1, PPFIA2, ZNF45, PAK5, OLIG2, LFNG, ZNF606, RAP2A, PLIN3, NCF4, BEST1, DCAF7, DCBLD2, ANXA5, PDPN, RFX2, NOL4, IL1R1, HMG20B, RAD21, PPM1E, ANKS1B, LRFN3, SOX10, LAIR1, ANXA1, SYNGR2, SIPA1L1, SLC6A11, HMGB3, ZFHX4, UROS, CRYL1, TGFBR2, PMP22, S100A13, SOX9, MYBPC1, TPM3, PLCL1, CAVIN1, NDP, POPDC3, ENG, TTC1, KLHDC8A, SARS2, MDH1, MLC1, LGALS1, DSC2, MAB21L1, SLAMF8, B3GALT1, TOP2B, RNFT2, GABARAPL2, LHFPL2, CTSB, GNAS, KCNF1, BEX1, GSTK1, BCOR, VSX1, MFSD1, EPB41, CYBRD1, GPR17, MGST2, SYPL1, DPF1, SPRY2, MS4A4A, SATB1, HEXB, CASP4, NCF2, FERMT1, NES, SLC4A4, ALCAM, TMEM144, NSL1, TLR2, ZNF510, CLCF1, PLAUR, FXYD5, CRB1, ACP3, KCNJ3, FNDC3B, TEAD3, TNFRSF11A, RBMS1, PCDH11Y, RBM42, RHOG, MRPL49, CYTH1, LAPTM5, LCP2, CRYZL1, RELB, C5AR1, LPAR4, SHOX2, EMP3, LGALS3, NCAM1, SCAMP4, ZSCAN31, ANXA4, LRRTM4, SOX4, DENND2A, SP100, VPS16, ARAP2, PTPN14, GRID2, BDKRB2, MGAT1, NPAS3, STMN4, CLIC1, ZNF264, SELENOW, CHD7, CSNK1E, RBKS, TRIM38, EVI2A, E2F3, TBX2, CKB, TNFRSF1A, AGTPBP1, ACTR1A, SNTA1, SLC30A10, ZNF20, SERPINE1, SEZ6L, PTPRA, HDAC2, NRXN1, MYH9, DPP6, BLVRB, DOK3, CPQ, CALM2, TIMP1, CCK, PLK3, GAS1, CDC7, LRP5, GRM1, CSTA, NKX2-2, ZNF671, TGFBI, CDH2, COL5A1, HS3ST3B1, QTRT1, ZNF235, FGFR3, ZNF211, THBS1, SLC16A3, IQGAP1, BMAL1, PTPN22, LTBP1, RBCK1, CDK5R1, TGFB3, POLR1G, ZNF419, CUTC, NTSR2, TRIP6, NOS2, DOCK6, CYRIB, GUK1, ZNF217, POLD4, SLC1A1, ATP5PB, CYTIP, MYOF, ST14, SFT2D2, RASGRP1, ITGB2, FPR3, CELF3, TNFAIP3, MAPT, EYA2, LILRB2, SAR1A, VDR, ENPP2, ZNF248, REPS2, BCAS1, SLC6A9, RABGAP1L, ZNF227, NR0B1, EDIL3, SRGAP3, ZNF711, SSH3, GLI2, TOX3, TOPBP1, MMP15, ZNF286A, MAPK13, PCSK5, DLL3, FXYD6, ZNF134, IL4R, PARP8, ELF4, EGFR, SEPTIN11, RFXANK, BNC2, PAK3, GABRA3, ARHGAP33, CREB5, MYO5C, CDCP1, CASP8, SEMA6D, VAX2, PGBD5, ADGRB3, MBP, CYTH4, POMT2, ORC4, MRC2, RALGPS1, HPCAL4, HPRT1, SIGLEC9, ANKRD46, PAFAH1B3, NANOS1, KDM1A, IMPA1, SIGLEC7, TSPAN3, ATP1A3, FOLR2, CNTN1, CHI3L1, ARHGEF9, MTSS1, STMN1, DBN1, MAN2A1, CD151, SH3GL2, CAMSAP2, ICAM3, RALGPS2, SLC2A10, ASCL1, MYO1F, KIF21B, COLGALT1, LTBP2, LAMB2, TRIB2, ITGAM, SH2B3, SNX11, TES, TTYH1, LRP6, SRPX2, PLAU, SEC24D, AKR7A3, SLC16A7, KLRC4, ADGRL3, TGIF2, INAVA, CRMP1, GPM6A, NDRG2, RAB27A, NR2F6, RRAS, DUSP26, ZNF8, DSE, NPEPL1, FGF9, PHLPP1, COX5B, ZNF446, JUND, ARSJ, HEXA, ERCC2, SLC11A1, CLASP2, ZFP69B, PLS3, TGOLN2, AMOTL2, MSRB2, CAMK2G, FMNL1, NCALD, CCDC121, TTC3, ITGA7, TTPA, FCGR2A, SIRT5, IFI30, GPR22, CLCA4, PDE10A, FHOD3, ACSL3, NR2E1, DLC1, ROGDI, FBXO21, GRIK1, LCP1

Column: pone.0077769.s002.xlsx-S2_Phillips_Gene_Cor-Dataset_S2_Probes_for_Philips_signature_genes_correlated_with_IL13Rα2; pone.0077769.s002.xlsx-S4_Phillips_Signature_genes-Unnamed_1
Genes (34): SOX8, IQGAP3, E2F7, TIMP1, FAM20C, GABBR1, SPOCD1, KLRC3, SRRM2, DLL3, GALNT13, SERPINE1, MYL9, DTL, COL4A2, PDPN, CSDC2, LIF, HMMR, ATP6V1G2, COL4A1, FOSL2, SCG3, FERMT1, CHI3L1, NCAM1, PDLIM4, ANGPTL4, RASL10A, SNAP91, NDRG2, CENPK, TAGLN, PLA2G5

Column: pone.0077769.s002.xlsx-S3_TCGA_Signature_Genes-Unnamed_1
Genes (291): SPRY2, GNAI1, ITGA4, THBD, NCF2, LRRFIP1, PLAU, CAMK2G, TOX3, CSPG5, NPC2, SRPX2, TNFAIP8, NDRG2, MYO5C, EPHB1, HPCA, THBS1, HDAC2, FHL2, SCN3A, FHOD3, LCP2, EYA2, ALCAM, ELF4, TMEM35A, GAS1, THEMIS2, ANXA1, AMOTL2, PDPN, COL5A1, SAT1, TMEFF1, CD14, ADGRL3, TMCC1, CA10, CAMK2B, MTSS1, TNFRSF1B, CNTN1, CAST, ITGA5, C1QL1, CDK5R1, WASF1, RALGPS1, SEZ6L, MSR1, BCL7A, GSTA4, LCP1, ASCL1, SOX4, C5AR1, TLR2, TGFBI, IL4R, MEIS1, ITGB8, ZFHX4, RAB33A, MS4A4A, STAB1, KLHL4, CRMP1, DAB2, OSBPL3, PTGER4, NOL4, SOX10, RBMS1, CRYL1, EPB41L3, STAT6, LGALS3, TIMP1, DUSP26, CCK, PLPPR1, MLLT11, MPPED2, TNFAIP3, S100A11, CTSC, UGT8, VAX2, DLL3, PTPN6, NPAS3, PCSK5, ITGAM, PDE10A, FXYD5, LTBP1, ALOX5, LY75, ARPC1B, PAK3, P4HA2, MAN2A1, LTBP2, ANKRD46, RAC2, NR0B1, SIPA1L1, CRYM, ZNF711, FOLR2, ETNPPL, IL1R1, CTSZ, CTSB, TRIM38, KLRK1, CASP1, DYNC1I1, CDC25A, FNDC3B, CDH4, ACYP2, FXYD6, MYBPC1, NRXN2, EGFR, TCIRG1, SP100, SEMA6A, ITGB2, BCAS1, IRS2, SOCS2, KLHDC8A, NRXN1, NR2E1, FGF9, ARHGAP29, DENND2A, FCGR2A, STMN1, ITGA7, CEBPB, SLC11A1, GRIA2, IQGAP1, PPP1R1A, WWTR1, DGKI, FLRT1, IFI30, RGS6, KCNF1, DNM3, HOXD3, PLAAT1, MYO1F, SYNGR2, CLEC2B, OLIG2, BASP1, ZNF804A, CLGN, MAFB, LY96, SERPINE1, CDC42, CASP4, TCEAL2, FXYD1, STMN4, GRN, SNTA1, RAB27A, TGFBR2, CRB1, COPZ2, LHFPL2, KYNU, PDGFA, COL1A2, GPR17, ALDH3B1, BEX1, MYT1, ATAT1, ADD3, LRRTM4, CD4, GNG4, NCAM1, NTSR2, FZD7, SCG3, SLC4A4, MAN1A1, LOX, SIGLEC7, NDP, AMPD3, IGFBP6, MVP, POPDC3, KLRC3, ARSJ, ERBB3, ELOVL2, VDR, MVB12B, GNAS, MLC1, VAV3, TLE2, NCF4, CNN2, CSTA, BCAN, NRP1, MAPT, COL8A2, DSE, SERPINI1, GRM3, TMEM144, COL1A1, FCGR2B, CXXC4, ACSBG1, MARCKSL1, LAIR1, SATB1, SQOR, TRIB2, JPT1, REEP1, SLC31A2, RUFY3, BLM, SOX11, LMO2, ATRNL1, BNC2, RAP2A, ENPP2, CAVIN1, ADAM12, SLC1A1, PTPRC, LAMB1, INAVA, DBN1, DHRS9, PYGL, ANXA4, DCX, DPYSL4, CLASP2, SHC1, LAPTM5, ADAM19, CHI3L1, CDC7, PLAUR, S100A4, KCNK1, CHD7, PLS3, ACSL1, DLC1, MMP16, MAP2, PLCB4, WSCD1, PAK5, PAFAH1B3, VAMP5, SHOX2, SLC16A3, JADE3, KIF21B, NKX2-2, GADD45G, SLAMF8, LRP6, SERPINA1, MBP, ZEB2, ACSL3, RRAS, S100A13

Column: pone.0077769.s002.xlsx-S4_Phillips_Signature_genes-Dataset_S4_Gene_Signature_Probes_used_for_Phillips_Subtypes
Genes (32): NDRG2, CENPK, SCG3, CSDC2, GALNT13, SNAP91, PDLIM4, SERPINE1, RASL10A, TAGLN, PLA2G5, FAM20C, SRRM2, ATP6V1G2, COL4A1, COL4A2, LIF, HMMR, TIMP1, DLL3, FOSL2, PDPN, SOX8, FERMT1, IQGAP3, CHI3L1, KLRC3, ANGPTL4, NCAM1, GABBR1, E2F7, MYL9
